Paper: PMC7055240
Gene lists read by software from the paper's tables and supplementary files (Rummagene). Names were converted to human gene symbols, whatever the organism studied; row order is not kept.

Column: 41598_2020_59691_MOESM1_ESM.xlsx-KEGG_Modules-Gene
Caption: at least 3-fold change (log2 (fold change) of ±1.5) were found (Supplemental Data File **S1**)  Dataset 1
Genes (192): A4GALT, AANAT, AASS, ABAT, ACAA1, ACAA2, ACACA, ACADL, ACADM, ACADS, ACMSD, ACY1, ADI1, ADPGK, AGXT, AK6, AKR1D1, ALDH5A1, ALDH8A1, ALG11, ALG12, ALG13, ALG8, ARSB, ASAH2, AUH, B3GALT2, B3GNT5, B4GALT1, B4GALT6, BCKDHA, BCKDHB, C1GALT1C1, CEL, CHPF, CHPF2, CMPK2, COQ5, COQ7, COX10, COX11, COX5A, COX5B, COX6B1, COX7B, COXFA4, CRYL1, CS, CYC1, DBT, DDC, DEGS1, DGAT1, DGAT2, DHCR24, DHCR7, DHFR, DLD, DLST, DPYD, DPYS, EBP, ELOVL1, ELOVL4, ELOVL5, ELOVL6, ENOPH1, EXT1, FASN, FKTN, FUT8, G6PD, GAMT, GANAB, GAPDH, GBE1, GCDH, GCLC, GCLM, GCNT4, GLB1, GLDC, GNS, GOT2, GPI, GPT, GYG1, H6PD, HAAO, HADHA, HADHB, HGSNAT, HSD11B2, HSD17B12, HSD17B4, HSD17B7, HSD17B8, HSD3B7, IDH1, IDS, INPP4A, IPMK, KLK15, KYNU, LARGE1, MDH1, MDH2, MECR, MGAT2, MGAT4C, MOGS, MT-CYB, MTHFD1, MVD, NAGLU, NDST1, NDST4, NDUFA10, NDUFA12, NDUFA13, NDUFA2, NDUFA6, NDUFA7, NDUFA8, NDUFA9, NDUFB11, NDUFB2, NDUFB5, NDUFB6, NDUFB8, NDUFB9, NDUFC2, NDUFS1, NDUFS2, NDUFS3, NDUFS4, NDUFS5, NDUFS8, NDUFV1, NDUFV2, NDUFV3, NMNAT1, NSDHL, OGDH, PAPSS1, PC, PCCA, PCCB, PCYT1A, PCYT2, PDHA1, PDHX, PGD, PI4KA, PI4KB, PIGF, PIGN, PIGO, PIGV, PIKFYVE, PLCG1, PLCG2, PMVK, PNPLA2, POMGNT2, PPCDC, RFK, RPN1, RPN2, RRM1, RRM2, SC5D, SCP2, SDHA, SDHB, SDHC, SDHD, SDS, SGPL1, SLC35A2, SPR, ST3GAL5, TM7SF2, TPI1, UGP2, UGT8, UQCRC1, UQCRC2, UQCRFS1, UQCRH, WBP1, XDH

Column: 41598_2020_Article_59691.nxml--Gene_Symbol
Caption: validate the transcriptome analysis, quantitative real-time PCR (qRT-PCR) was performed on 11 genes (Table **3**)  Primers used for Real-Time qPCR expression analysis. Forward and reverse sequences are given, along with product size in base pairs (bp) and annealing temperature (Tm°C)Down-RegulatedCYP1AM1IP1PSMB2NLRC3Up-RegulatedHMGCS1CYP51A1EBPSQLEBTN2A2Housekeeping18SACTBEF1αRNAPOLRPS20
Genes (22): ABCB11, BTN2A2, C1QTNF3, CTSB, CYP51A1, CYP7A1, EBP, EIF5, FDFT1, HMGCR, HMGCS1, LMNA, LRP2, MSMO1, MVD, NLRP12, NXPH2, PECR, PLIN3, RENBP, SQLE, USP10

Column: 41598_2020_Article_59691.nxml--Gene_Name
Genes (9): ACTB, BTN2A2, CYP51A1, EBP, HMGCS1, NLRC3, PSMB2, RPS20, SQLE
